Source: Rummagene, which extracts columns of genes from supplementary tables. Genes are given as human symbols even where the study used another organism, and not in the table's order.

Genes (75): WASF2 FAM162A ATOX1 VTI1A LOC122394732 H1-2 TTC33 BNIP3L CCDC90B DISP2 NDRG2 S100A16 COQ9 TSPAN3 CIRBP TMCC2 HMGB2 BET1L SYT3 CREG1 NFYB CD320 TOM1L2 AMOTL1 GFAP H1-3 SNCB VAMP2 SNCA SPATA33 EPDR1 CD82 UQCC6 TMEM59 VSNL1 ATP6V0D2 CD200 PAFAH1B2 NDUFA7 MPZL1 IGFBP2 H1-0 H1-4 OR5AC2 MAPT MTO1 SNAP25 SSR1 IFITM3 CNN2 FXYD6 IFT46 NHSL1 RNF13 MANF H1-5 EFCAB14 DCTPP1 TGOLN2 ECE1 COX6B1 HPCAL1 CCDC167 MICOS13 CD63 CD44 SNRPC SS18L1 SNAP29 H2AZ1 PEA15 TMED9 ACTN4 CD9 VRK1
Column: 41380_2025_3041_MOESM1_ESM.docx-3-NDUFAB1

Genes (9): LRRCC1 FGFBP3 SLC19A1 TGFBRAP1 TH ZBED8 SLC25A17 TMEM70 RPS4Y1
Column: 41380_2025_3041_MOESM1_ESM.docx-4-ECD

Genes (26): EPDR1 H1-2 H1-4 PAFAH1B2 MAPT H1-5 ECE1 CREG1 CD9 VTI1A H1-3 H1-0 COQ9 GFAP COX6B1 TTC33 CNN2 VSNL1 CD200 HMGB2 SNAP29 SNCB CD82 NDRG2 PEA15 S100A16
Column: 41380_2025_3041_MOESM1_ESM.docx-5-FXYD6

Paper: PMC12436168
